Paper: PMC6901727
Gene lists read by software from the paper's tables and supplementary files (Rummagene). Names were converted to human gene symbols, whatever the organism studied; row order is not kept.

Column: v1.xml-Table_1-Finding_Participant_Information
Genes (8): BARD1, BRCA2, ATM, BMPR1A, CHEK2, PALB2, HOXB13, BRIP1
